Gene lists read by software from the paper's tables and supplementary files (Rummagene). Names were converted to human gene symbols, whatever the organism studied; row order is not kept.

Genes (17): FABP5, GPT2, PRODH, SLC16A7, PHGDH, FASN, P4HA1, ASNS, SCD, CD36, PC, GLS, LDHA, CPT1A, FABP4, SLC1A5, SLC7A11
Column: v1.xml-Table_1-Target

Paper: PMC8733955
